Paper: PMC13801262
Gene lists read by software from the paper's tables and supplementary files (Rummagene). Names were converted to human gene symbols, whatever the organism studied; row order is not kept.

Column: v1.xml-Table_1-Fn; v1.xml-Table_2-Fnc; v1.xml-Table_3-Fnc; v1.xml-Table_4-Fnc; v1.xml-Table_5-Fnc; and 8 more
Genes (10): F12, F9, F3, F5, F7, F8, F2, ATP5PF, F10, F11
